Paper: PMC9942875 (part 3 of 3)
Gene lists read by software from the paper's tables and supplementary files (Rummagene). Names were converted to human gene symbols, whatever the organism studied; row order is not kept.

Column: mmc2.xlsx-HT29_IFNg_vs_Con-Gene; mmc2.xlsx-LS411N_IFNg_vs_Con-Gene; mmc2.xlsx-HT29_Con_vs_T0-Gene; mmc2.xlsx-LS411N_Con_vs_T0-Gene
Caption: average from two independent screens performed on separate days. See also Figure S1 and **Table S1**  Table S1, CRISPR-Cas9 screens, Related to Figure 1
Genes (2081): A2M ABCB1 ABCB11 ABCB7 ABCC2 ABCC9 ABCE1 ABCF1 ABCG2 ABL1 ABL2 ABRA ACOT12 ACOT13 ACSS1 ACTL9 ACTR10 ACTRT1 ACVR1B ACVR2A ADA ADAM17 ADAM18 ADAM30 ADAMTS12 ADAMTS13 ADCY4 ADGRF5 ADGRG4 ADGRL2 ADNP2 ADORA2A AEBP1 AFM AGXT AHNAK AICDA AIF1 AIG1 AIP AJUBA AKR7A3 AKT1 AKT3 ALAD ALAS1 ALCAM ALDH1A2 ALDH3A1 ALDH7A1 ALG3 ALG5 ALK ALOX15B ALOX5 ALX3 AMER1 ANAPC1 ANAPC10 ANAPC11 ANAPC13 ANAPC2 ANAPC4 ANAPC5 ANAPC7 ANGPTL6 ANKLE2 ANKRD46 ANP32B ANXA1 ANXA13 APAF1 APC APP APPBP2 AQR AR ARAF AREL1 ARF3 ARF6 ARFGEF1 ARG1 ARG2 ARGFX ARHGAP21 ARHGAP35 ARHGEF18 ARID1A ARID2 ARIH2 ARNT2 ASB1 ASB10 ASB11 ASB12 ASB13 ASB14 ASB15 ASB16 ASB17 ASB18 ASB2 ASB3 ASB4 ASB5 ASB6 ASB7 ASB8 ASB9 ASCC3 ASPH ASXL1 ATF1 ATF2 ATF3 ATF4 ATF7IP ATG12 ATG13 ATG16L1 ATG2A ATG5 ATG7 ATM ATP6V0C ATP6V0D1 ATP6V1B2 ATP6V1G3 ATP9A ATR ATRX ATXN3 AWAT1 AXIN1 AXIN2 AXL B2M B3GAT1 BANF2 BANK1 BAP1 BATF BAX BCAR1 BCL10 BCL2 BCL2L1 BCL2L11 BCL6 BCOR BCORL1 BICC1 BID BIRC2 BIRC5 BLMH BLNK BMP15 BMPR1A BPIFA3 BPIFB6 BRAF BRCA1 BRCA2 BRD7 BRF2 BRINP1 BRINP2 BRWD3 BST2 BTBD1 BTBD6 BTK BTLA BTN1A1 BTN2A2 BTN3A1 BTN3A2 BTNL8 BTRC BUB1 BUD13 C10orf120 C10orf53 C16orf78 C19orf47 C1QA C1QB C20orf173 C3 C3AR1 C5 CA10 CA4 CABP2 CACNA1A CACNG4 CACNG5 CALR CAMP CANX CARD11 CARS1 CARS2 CASP1 CASP10 CASP3 CASP8 CBFB CBLB CBLL2 CCDC134 CCDC83 CCL1 CCL11 CCL13 CCL14 CCL15 CCL16 CCL17 CCL18 CCL19 CCL2 CCL20 CCL21 CCL22 CCL23 CCL24 CCL25 CCL26 CCL27 CCL28 CCL3 CCL4 CCL5 CCL7 CCL8 CCNA2 CCNB2 CCNC CCND1 CCND3 CCNF CCR1 CCR2 CCR3 CCR4 CCR5 CCR6 CCR7 CCR9 CCRL2 CCS CCT3 CCT8 CCT8L2 CD14 CD160 CD163 CD19 CD1A CD1C CD1D CD2 CD200 CD200R1L CD209 CD22 CD226 CD244 CD247 CD27 CD274 CD276 CD28 CD33 CD34 CD36 CD37 CD38 CD3D CD3E CD3G CD4 CD40 CD40LG CD44 CD47 CD48 CD5 CD52 CD53 CD55 CD58 CD59 CD6 CD63 CD68 CD69 CD70 CD74 CD79A CD79B CD80 CD83 CD86 CD8A CD8B CD99 CDC123 CDC16 CDC20 CDC23 CDC26 CDC27 CDC34 CDC42BPA CDC5L CDC7 CDH1 CDH5 CDHR2 CDK1 CDK12 CDK19 CDK4 CDK6 CDKN1A CDKN1B CDKN2A CDKN2C CDKN3 CDT1 CDX4 CDY1B CDY2B CEACAM1 CEACAM8 CEBPB CENPF CEP55 CEP57L1 CETN1 CFAP100 CFHR2 CFHR5 CHD3 CHD4 CHD8 CHEK2 CHIC2 CHMP2A CHRNA1 CHRNB3 CHUK CIC CIITA CKAP5 CKLF CLDN17 CLEC2A CLEC4A CLEC4C CLEC5A CLEC6A CLEC7A CLP1 CLRN1 CMKLR1 CNBD1 CNGA2 CNGB3 CNNM4 CNOT12 CNPY3 CNR2 COIL COL13A1 COL17A1 COL23A1 COL25A1 COL2A1 COL3A1 COPA COPB1 COPB2 COPE COPS5 COPZ1 CORO1A COX18 CPLANE1 CPNE8 CPSF2 CPSF3 CR2 CREB1 CREB3L2 CREB3L3 CREB5 CREBBP CROCC CRP CRTAM CRYGB CS CSE1L CSF1 CSF1R CSF2 CSF2RB CSF3 CSF3R CSH1 CSHL1 CSMD2 CSMD3 CST9 CST9L CTAG1B CTAG2 CTCF CTDP1 CTLA4 CTNNB1 CTNND1 CTR9 CTSG CTSL CTSS CTSV CUL1 CUL2 CUL3 CUL5 CUL7 CWF19L2 CX3CL1 CX3CR1 CXCL1 CXCL10 CXCL11 CXCL12 CXCL13 CXCL14 CXCL16 CXCL2 CXCL3 CXCL5 CXCL6 CXCL8 CXCL9 CXCR1 CXCR2 CXCR3 CXCR4 CXCR5 CXCR6 CXorf66 CYBA CYBB CYLC2 CYP11B2 DAGLA DAO DARS1 DAZAP1 DCAF8L1 DDB1 DDI1 DDX18 DDX20 DDX23 DDX3X DDX42 DDX56 DEFB1 DEFB104A DEFB127 DET1 DGAT2 DGAT2L6 DHDDS DHRS9 DHX16 DHX37 DLST DMBT1 DMD DMGDH DMRT1 DMXL2 DNAH5 DNAJA3 DNALI1 DNMT1 DNMT3A DNMT3B DOK6 DPP4 DRD3 DRG2 DSPP DST DTX3L DUSP21 DUSP4 DUSP6 DUT DYNC1I2 DYRK1A DYSF DZIP3 EBF4 EBI3 EEF1A1 EFCAB3 EFNA4 EFTUD2 EGFR EGR1 EGR2 EGR3 EHD3 EHMT1 EHMT2 EIF1AX EIF2AK2 EIF2B2 EIF2B3 EIF2B4 EIF2S3 EIF3A EIF3B EIF3D EIF3F EIF3I EIF4A3 ELAC2 ELF3 ELK1 ELOB ELOC ENDOG ENG ENPP3 ENTPD1 EOMES EP300 EPCAM EPHA2 EPHA3 ERAP1 ERAP2 ERBB2 ERBB3 ERC1 ERCC2 ERG ERH ESF1 ESR1 ETS1 ETV4 EVPL EXD2 EXOC7 EXOSC2 F13B FADD FAM171A1 FAM3B FAM47A FAM47B FAM47C FAS FASLG FAT1 FBXL12 FBXL13 FBXL14 FBXL15 FBXL16 FBXL18 FBXL19 FBXL20 FBXL22 FBXL3 FBXL4 FBXL5 FBXL7 FBXL8 FBXO10 FBXO15 FBXO17 FBXO2 FBXO21 FBXO22 FBXO27 FBXO30 FBXO31 FBXO32 FBXO4 FBXO40 FBXO41 FBXO44 FBXO5 FBXO6 FBXO7 FBXO9 FBXW10 FBXW11 FBXW12 FBXW2 FBXW4 FBXW5 FBXW7 FBXW8 FBXW9 FCER1G FCER2 FCGR1A FCGR2A FCGR2B FCGR3A FCGR3B FCMR FCRLA FEZF2 FGF4 FGF6 FGFR1 FGFR2 FGFR3 FLRT3 FLT3 FLT3LG FLVCR2 FN1 FNBP4 FNDC3B FOS FOXA1 FOXA2 FOXJ3 FOXM1 FOXO1 FOXP3 FOXR1 FREM2 FRMD4A FRMD7 FRS3 FSCB FSHR FUBP1 FUT4 FYB1 FYN FZR1 G6PD GABRA6 GABRB1 GABRE GADD45GIP1 GALNT14 GALNT7 GALNTL5 GAN GARIN3 GATA3 GATAD2B GBP1 GCM2 GDF2 GFRAL GH2 GHRH GHSR GINS1 GJA10 GJD2 GK2 GLDN GLE1 GLI2 GLI3 GLT6D1 GMEB2 GNA11 GNAQ GNAS GNB2 GNE GNLY GPAA1 GPI GPN1 GPR101 GPR139 GPR148 GPR151 GPR174 GPR18 GPR31 GPR32 GPR45 GPR84 GPS2 GPX1 GPX5 GRAMD1B GRAP2 GRIA2 GRIN2A GRIN2D GRM3 GRM6 GSC2 GSX1 GSX2 GTF2B GTF2I GTPBP4 GUSB GZMA GZMB GZMH GZMK GZMM H1-2 H1-8 H2AC1 H2BW2 H3-5 H4C7 HACE1 HAS1 HAVCR1 HAVCR2 HCRTR2 HDAC1 HDAC2 HDAC3 HDAC4 HDAC8 HECTD1 HECTD2 HECTD3 HECW2 HERC1 HERC2 HERC3 HERC4 HERC5 HERC6 HES1 HES5 HEY1 HEY2 HEYL HGF HHLA2 HIF1A HINFP HIVEP1 HLA-A HLA-B HLA-C HLA-DMA HLA-DMB HLA-DOA HLA-DOB HLA-DPA1 HLA-DPB1 HLA-DQA1 HLA-DQA2 HLA-DQB2 HLA-DRA HLA-DRB1 HLA-E HLA-F HLA-G HMBS HMGB1 HMGCS1 HMGXB4 HNRNPF HNRNPH1 HNRNPK HOXA1 HPS1 HRAS HRH1 HSD17B10 HSD17B12 HSFY2 HSPA5 HTR1A HTR3D HTRA4 HUWE1 HYAL2 HYOU1 IBSP ICAM1 ICAM2 ICAM3 ICAM4 ICOS ICOSLG ID2 ID3 IDE IDH1 IDH2 IDO1 IFI16 IFI27 IFI35 IFI44L IFI6 IFIH1 IFIT1 IFIT2 IFIT3 IFITM1 IFITM2 IFNA10 IFNA14 IFNA16 IFNA17 IFNA2 IFNA6 IFNA7 IFNAR1 IFNB1 IFNG IFNGR1 IFNGR2 IFNW1 IGBP1 IGF1R IGF2R IGSF6 IKBKB IKBKG IKZF1 IKZF2 IKZF3 IKZF4 IL10 IL10RA IL10RB IL11 IL11RA IL12A IL12B IL12RB2 IL13 IL13RA2 IL15 IL16 IL17A IL17F IL18 IL18BP IL19 IL1A IL1B IL1R1 IL1R2 IL1RAP IL1RN IL2 IL20 IL20RA IL20RB IL21 IL22 IL22RA1 IL22RA2 IL23A IL23R IL24 IL27 IL2RA IL2RB IL2RG IL3 IL31 IL32 IL33 IL36A IL38 IL3RA IL4 IL4R IL5 IL5RA IL6 IL6R IL6ST IL7 IL7R IL9 INO80 INPPL1 IPO11 IPO8 IPO9 IRAK1 IRAK2 IREB2 IRF1 IRF2 IRF3 IRF4 IRF5 IRF6 IRF7 IRF8 IRF9 IRS1 ISG15 ISG20 ITCH ITGA1 ITGA2 ITGA4 ITGA5 ITGA6 ITGA7 ITGA9 ITGAE ITGAL ITGAM ITGAV ITGAX ITGB1 ITGB2 ITGB3 ITGB4 ITGB5 ITGB7 ITIH2 ITK ITPR3 ITPRID2 JADE1 JAG1 JAK1 JAK2 JAK3 JAML JCHAIN KANSL1 KARS1 KAT8 KATNBL1 KBTBD13 KBTBD6 KBTBD7 KBTBD8 KCNG4 KCNJ12 KCNK10 KCNK18 KCNMA1 KCTD2 KCTD5 KCTD6 KCTD7 KDM5C KDM6A KDR KEAP1 KHDC3L KIF11 KIF12 KIF14 KIF20B KIF23 KIF4A KIR2DL1 KIR2DL3 KIR3DL3 KIT KLF2 KLF5 KLHL11 KLHL13 KLHL2 KLHL20 KLHL21 KLHL22 KLHL25 KLHL3 KLHL41 KLHL42 KLHL5 KLHL9 KLRB1 KLRD1 KLRF1 KLRG1 KLRK1 KMT2A KMT2B KMT2C KMT2D KRAS KREMEN1 KRT222 KRT26 KRT28 KRT5 KRT7 KRT82 KRTAP10-1 KRTAP10-10 KRTAP10-11 KRTAP10-12 KRTAP10-2 KRTAP10-5 KRTAP10-8 KRTAP11-1 KRTAP13-1 KRTAP13-3 KRTAP13-4 KRTAP15-1 KRTAP23-1 KRTAP26-1 KRTAP5-2 KRTAP9-3 L1CAM LAG3 LAIR1 LALBA LAMA4 LAMB1 LAMB4 LAMP1 LAMP3 LAMTOR4 LAPTM4B LAPTM5 LARP1 LARP4 LARS2 LAT LCK LCN2 LCN9 LEMD2 LENG8 LGALS1 LGALS3 LGALS9 LIF LILRA1 LILRB1 LILRB2 LMAN2 LMNA LMNB1 LMO7 LNPEP LNX1 LONP2 LONRF1 LRG1 LRP1 LRP2 LRR1 LRRC10 LRRC41 LRRC8A LRRTM3 LRRTM4 LRSAM1 LSM2 LSM3 LSM4 LSM5 LSM7 LST1 LTA LTB LTBP1 LTBR LTN1 LUZP4 LY9 LY96 LYN LYZ LYZL1 LYZL6 M6PR MACF1 MAD2L1 MADCAM1 MADD MAF MAGEA1 MAGEA10 MAGEA12 MAGEA3 MAGEA4 MAGEB10 MAGEB18 MAGEB4 MAGEC2 MAGEC3 MAK16 MAN2A1 MANBA MAP2 MAP2K1 MAP2K2 MAP2K4 MAP2K7 MAP3K1 MAP3K12 MAP3K5 MAP3K7 MAPK1 MAPK11 MAPK14 MAPK3 MAPK8 MAPKAPK2 MAPRE3 MARCHF4 MAS1 MAT2A MBD3L1 MBD5 MBL2 MC1R MC2R MCL1 MCM7 MCMBP MED12 MED13L MED23 MED28 MED6 MED7 MEF2C MEF2D MELK MEP1A MERTK MET MEX3C MFAP1 MFSD8 MGA MGAT4A MGMT MGRN1 MIB2 MICAL2 MIF MINAR1 MKI67 MKRN1 MLANA MLH1 MLH3 MME MMP2 MMP9 MNDA MOGS MPO MRC1 MRC2 MRGPRX1 MRGPRX4 MRPS21 MS4A1 MS4A13 MS4A5 MSGN1 MSH2 MSH3 MST1R MTDH MTERF2 MTMR2 MTMR4 MTNR1B MTOR MTR MTTP MUC1 MX1 MYC MYCL MYD88 MYF5 MYH9 MYLIP MYO1B MYO1E N4BP1 NAA30 NAA38 NAPA NARS1 NAV2 NCAPD3 NCBP2 NCF1 NCF2 NCF4 NCOA6 NCOR1 NCR1 NCR3 NECTIN1 NECTIN2 NECTIN3 NECTIN4 NEDD1 NEDD4 NEDD4L NEUROD4 NEUROD6 NEUROG1 NF1 NF2 NFATC1 NFATC3 NFATC4 NFE2L2 NFKB1 NFKB2 NFKBIA NFKBIZ NHS NID2 NIFK NIN NIPBL NKG7 NLRP3 NLRP5 NLRP8 NMS NMT2 NOCT NOD1 NOD2 NOS2 NOTCH1 NOTCH2 NOTCH3 NOX3 NPEPPS NPIPA5 NPVF NR1I3 NRAS NRBF2 NRDE2 NRP1 NRP2 NRXN2 NSD1 NSF NT5E NTN3 NUCLEOLIN NUDCD2 NUDT21 NUMA1 NUP160 NUP214 NUP62 NUP93 NUTF2 NYX OAS1 OAS2 OAS3 OBSCN OC90 OCA2 OLIG3 OPN1LW OPN5 ORC6 OSBPL10 OSGEPL1 OSM OTP OTUD6A OTULIN OTX2 PAFAH1B1 PAK2 PARP8 PAX5 PAX6 PBRM1 PCBP1 PCDH18 PCDHB3 PCDHB7 PCLAF PCNA PCNT PCNX1 PCOLCE PDCD1 PDCD1LG2 PDGFC PDGFRB PDIA3 PDIA4 PDILT PDP1 PDS5B PFKP PGF PGK2 PGR PHB1 PHB2 PIGS PIH1D1 PIK3CA PIK3CB PIK3CD PIK3CG PIK3R1 PIK3R2 PJA1 PJA2 PLA2G2D PLA2G7 PLD1 PLK1 PLOD3 PLPP2 PLXDC1 PLXNA2 PLXNB2 PMEL PMS1 PMS2 PNLIPRP1 PNPT1 POLD1 POLE POLQ POLR1F POLR2A POLR2B POLR2C POLR2D POLR2G POLR2L POLR3B POM121L12 POPDC3 POU2AF1 POU2F2 POU4F3 PPBP PPCS PPIL2 PPP2R1A PPP4R3B PRCC PRDM1 PRDM10 PRDM14 PRELID1 PRF1 PRICKLE1 PRICKLE3 PRKCD PRKCE PRKCQ PRKN PROP1 PRPF19 PRPF38A PRPF8 PRRC2A PRSS35 PRSS58 PSIP1 PSKH2 PSMA1 PSMA2 PSMA3 PSMA4 PSMA5 PSMA6 PSMA7 PSMA8 PSMB1 PSMB10 PSMB11 PSMB2 PSMB3 PSMB4 PSMB5 PSMB6 PSMB7 PSMB8 PSMB9 PSMC1 PSMC2 PSMC3 PSMC4 PSMC5 PSMC6 PSMD1 PSMD10 PSMD11 PSMD12 PSMD13 PSMD14 PSMD2 PSMD3 PSMD4 PSMD5 PSMD6 PSMD7 PSMD8 PSMD9 PSME1 PSME2 PSME3 PSME4 PSMF1 PSTPIP2 PTAR1 PTCH1 PTEN PTER PTF1A PTGR3 PTGS2 PTK7 PTMA PTPN11 PTPN14 PTPN21 PTPN6 PTPN7 PTPRC PTPRCAP PTPRF PUF60 PVR PYCARD PYGL RAB1A RAB2B RAB6A RAC1 RAD51D RAF1 RAG1 RAN RANGAP1 RARA RARS2 RASA1 RAX RB1 RB1CC1 RBBP4 RBBP6 RBCK1 RBL2 RBM10 RBM34 RBM45 RBM5 RBM7 RBMX RBX1 RCE1 RCHY1 RCOR2 RCOR3 RDH12 RDH8 RECQL REL RELA RELB RELN RER1 RFWD3 RGS16 RHBDL2 RHEB RHOA RIGI RIPK2 RIT1 RLF RLIM RMP64 RNASE11 RNASE8 RNASE9 RNASEH2A RND2 RNF111 RNF114 RNF115 RNF123 RNF126 RNF130 RNF138 RNF14 RNF144B RNF182 RNF19A RNF19B RNF213 RNF217 RNF220 RNF25 RNF34 RNF4 RNF41 RNF43 RNF6 RNF7 ROCK1 ROPN1 RORA RORB RORC ROS1 RPA1 RPA2 RPA3 RPAP1 RPL10A RPL11 RPL12 RPL13 RPL14 RPL15 RPL17 RPL18 RPL18A RPL19 RPL21 RPL22 RPL22L1 RPL23 RPL27 RPL27A RPL3 RPL30 RPL31 RPL32 RPL34 RPL35A RPL36 RPL37A RPL5 RPL6 RPL7 RPL8 RPLP0 RPLP1 RPS11 RPS12 RPS14 RPS15 RPS15A RPS16 RPS18 RPS19 RPS20 RPS21 RPS23 RPS27A RPS28 RPS3 RPS4X RPS5 RPS6 RPS7 RPS8 RRM1 RRM2 RRN3 RRP12 RRP1B RTL4 RTP2 RUNX1 RUNX1T1 RUNX3 RUVBL2 RWDD1 RXFP3 S100A8 S100A9 S100B SAMD7 SAMHD1 SAR1B SCAF11 SCAF4 SCGB1D1 SCN10A SCN3A SCYL1 SDAD1 SDHA SEC13 SEC23A SEC23B SEC24A SEC24B SEC24C SEC24D SEC31A SEC61A1 SEC61A2 SEC61B SEC61G SELE SELL SEMA4D SEPTIN14 SERPINB12 SETBP1 SETD2 SETDB2 SEZ6L2 SF1 SF3A1 SF3A2 SF3A3 SF3B1 SF3B3 SF3B5 SH2D1A SH2D1B SH3RF1 SIAH1 SIAH2 SIGLECL1 SIL1 SIN3A SIT1 SIX6 SKAP2 SKP1 SKP2 SLAMF1 SLAMF6 SLAMF7 SLAMF8 SLC10A1 SLC11A1 SLC17A2 SLC17A5 SLC17A6 SLC24A2 SLC25A3 SLC25A38 SLC2A10 SLC33A1 SLC35A1 SLC38A12 SLC39A5 SLC4A10 SLC4A7 SLC61A1 SLC6A5 SLC7A13 SMAD2 SMAD3 SMAD4 SMARCA1 SMARCA4 SMARCE1 SMC4 SMU1 SMURF1 SMURF2 SNAI1 SNAI2 SNAP23 SNAPC3 SNRNP200 SNRPA1 SNRPD1 SNRPD2 SNRPD3 SNRPE SNRPF SNRPG SNW1 SNX1 SNX18 SOCS1 SOCS3 SORBS1 SOS1 SOX17 SOX9 SPACA1 SPACA7 SPAG9 SPATA16 SPDL1 SPECC1L SPG11 SPHKAP SPI1 SPINK5 SPN SPO11 SPOP SPP1 SPPL2C SPRR4 SPSB1 SPSB2 SPSB4 SPTBN1 SRGN SRP19 SRP54 SRRT SRSF3 SRSF7 SSTR1 SSU72 SSX1 SSX2 SSX7 ST18 STAG2 STAG3 STAT1 STAT2 STAT3 STAT4 STAT5A STAT5B STAT6 STK11 STK40 STUB1 STX4 STXBP2 SUCNR1 SUGP1 SULF1 SULT4A1 SULT6B1 SUN5 SUPT6H SUPV3L1 SUSD3 SVIL SYK SYT6 SYTL2 TAAR1 TAAR2 TAAR5 TAAR6 TAAR8 TACC2 TAF1 TAF1L TAGAP TAL1 TAP1 TAP2 TAPBP TARS1 TAS1R2 TAS2R1 TAS2R16 TAS2R39 TAS2R41 TAS2R7 TAS2R8 TAS2R9 TBC1D21 TBC1D23 TBK1 TBL1XR1 TBP TBR1 TBX21 TBX3 TCAIM TCF12 TCF7 TCF7L2 TCHHL1 TCL1B TDO2 TDP1 TECTA TERT TEX28 TEX55 TFAP2B TFRC TGFB1 TGFB2 TGFBR2 TGIF1 THBS1 THOC2 THRAP3 THY1 TIAL1 TICAM1 TIGIT TIMD4 TIMP1 TIPARP TIRAP TLK2 TLR1 TLR2 TLR3 TLR4 TLR5 TLR6 TLR7 TLR8 TLR9 TMED2 TMEM174 TMEM234 TMIGD2 TMPRSS11F TMPRSS6 TNF TNFAIP3 TNFAIP8 TNFRSF10A TNFRSF10B TNFRSF10C TNFRSF11A TNFRSF11B TNFRSF12A TNFRSF13B TNFRSF13C TNFRSF14 TNFRSF17 TNFRSF18 TNFRSF1A TNFRSF1B TNFRSF21 TNFRSF25 TNFRSF4 TNFRSF8 TNFRSF9 TNFSF10 TNFSF11 TNFSF12 TNFSF13 TNFSF13B TNFSF14 TNFSF15 TNFSF18 TNFSF4 TNFSF8 TNFSF9 TNIK TNNC2 TOLLIP TOP2A TP53 TP63 TPD52L3 TPP2 TPRX1 TRA2A TRAF2 TRAF3 TRAF6 TRAF7 TRAIP TRAK2 TREM1 TREM2 TRIM11 TRIM17 TRIM21 TRIM29 TRIM32 TRIM36 TRIM37 TRIM39 TRIM4 TRIM41 TRIM42 TRIM50 TRIM60 TRIM63 TRIM69 TRIM71 TRIM9 TRIML1 TRIP11 TRIP12 TSC1 TSGA13 TSHZ2 TSSK1B TSSK6 TTK TUBA1C TUBB TULP4 TVP23B TWIST1 TXNDC8 TXNIP TXNL1 TXNL4A TYK2 TYR TYROBP U2AF1 UBA1 UBA3 UBA5 UBA52 UBA6 UBA7 UBAC1 UBB UBC UBE2A UBE2B UBE2C UBE2D1 UBE2D2 UBE2D3 UBE2D4 UBE2E1 UBE2E2 UBE2E3 UBE2F UBE2G1 UBE2G2 UBE2H UBE2I UBE2J1 UBE2J2 UBE2K UBE2L3 UBE2L6 UBE2M UBE2N UBE2O UBE2Q1 UBE2Q2 UBE2R2 UBE2S UBE2U UBE2V1 UBE2V2 UBE2W UBE2Z UBE3A UBE3B UBE3C UBE3D UBE4A UBL3 UBL5 UBOX5 UBR1 UBR2 UBR4 UBR5 UBTD1 UFL1 UGCG UGGT1 UGGT2 UGP2 UMOD UNC13B UNC79 UNCX UNKL UPF2 UROC1 USP13 USP17L2 USP21 USP24 USP25 USP26 USP29 USP31 USP39 USP9X VAMP3 VAMP8 VCAM1 VCAN VCP VEGFA VEGFB VEGFC VHL VN1R2 VN1R4 VPS26C VPS29 VPS35L VPS8 VSIR VTCN1 VWA5A WASF3 WDFY3 WDR20 WDR24 WDR33 WDR48 WDR55 WDR6 WDR7 WDTC1 WFDC10A WRN WSB1 WT1 WWP1 XAB2 XCL2 XCR1 XRCC6 YJU2 YLPM1 ZAP70 ZBTB16 ZBTB46 ZC3H12A ZCCHC13 ZEB1 ZFAND3 ZFP36L2 ZIC3 ZIM3 ZMYM4 ZNF318 ZNF569 ZNF597 ZNF691 ZNF750 ZNF804B ZNRF1 ZNRF2 ZNRF4

Column: mmc4.xlsx-BE_variants_-clinical_relevance-Gene
Caption: representative of two independent experiments or screens performed on separate days. See also Figures **S3**  Table S3, Base edited variants, Related to Figure 4
Genes (7): IFNGR1 IFNGR2 IRF1 JAK1 JAK2 SOCS1 STAT1

Column: mmc5.xlsx-non-JAK1_gRNAs-Gene
Caption: the same gRNA assignment harboring that edit is indicated. See also Figure S6 and **Table S4**  Table S4, Single-cell DNA-seq, Related to Figure 6
Genes (23): ABCG8 CDC5L CLCA1 CLTC CRNKL1 DCAF4L2 DDX47 DMRT1 EFTUD2 EIF4A1 GK2 MMP20 PDILT PNLIPRP1 PSMB6 PSMD2 SEC13 SF3A1 SF3B2 SF3B3 SLC39A12 TGM6 TRPV5

Column: mmc3.xlsx-gRNA_JAK1_BE3_library-Gene; mmc3.xlsx-JAK1_NGN_lib-Gene; mmc3.xlsx-JAK1_NGN_read_counts_BE4maxYE1-Gene; mmc3.xlsx-NGN_read_counts_BE3_9_and_ABE8e-Gene
Caption: two independent experiments or screens performed on separate days. See also Figure S2 and **Table S2**  Table S2, BE screens, Related to Figure 2, Figure 3, Figure 4
Genes (100): ABCG8 APOA4 ATP6V0C BIRC5 C20orf173 CCT3 CDC23 CDC5L CHAF1A CHAF1B CLCA1 CLTC COPA COPB2 COPZ1 CRNKL1 CSE1L DARS1 DCAF4L2 DDX47 DHX8 DMRT1 DYNC1I2 EEF2 EFTUD2 EIF3A EIF3G EIF3I EIF4A1 EIF4A3 GINS2 GK2 GSPT1 JAK1 KIF11 KRT38 KRT75 LHX3 MCM7 MEP1B MMP20 MMP27 NCBP1 NIFK NUP93 NUTF2 PDILT PLK1 PLRG1 PNLIPRP1 POLR2A POLR2D POLR2E PRPF19 PSMA4 PSMB5 PSMB6 PSMC2 PSMC6 PSMD2 RAB6A RAN RBM22 RPA1 RPA2 RPL5 RPS16 RPS27A RPS9 RUVBL2 SEC13 SF3A1 SF3B2 SF3B3 SF3B4 SLC13A1 SLC17A6 SLC22A12 SLC39A12 SLC6A18 SMC2 SMU1 SNRNP200 SNRPB SRSF1 SRSF3 SSRP1 SSTR4 SUPT16H SUPT6H TGM6 TREML4 TRIM60 TRPV5 UBE2I UBL5 USP29 VARS1 VCP VN1R2

Column: mmc3.xlsx-IFNg_pathway_BE3_lib-Gene; mmc3.xlsx-IFNg_pathway_read_counts-Gene
Caption: two independent experiments or screens performed on separate days. See also Figure S2 and **Table S2**  Table S2, BE screens, Related to Figure 2, Figure 3, Figure 4
Genes (107): ABCG8 APOA4 ATP6V0C B2M BIRC5 C20orf173 CCT3 CDC23 CDC5L CHAF1A CHAF1B CLCA1 CLTC COPA COPB2 COPZ1 CRNKL1 CSE1L DARS1 DCAF4L2 DDX47 DHX8 DMRT1 DYNC1I2 EEF2 EFTUD2 EIF3A EIF3G EIF3I EIF4A1 EIF4A3 GINS2 GK2 GSPT1 IFNGR1 IFNGR2 IRF1 JAK1 JAK2 KIF11 KRT38 KRT75 LHX3 MCM7 MEP1B MMP20 MMP27 NCBP1 NIFK NUP93 NUTF2 PDILT PLK1 PLRG1 PNLIPRP1 POLR2A POLR2D POLR2E PRPF19 PSMA4 PSMB5 PSMB6 PSMC2 PSMC6 PSMD2 RAB6A RAN RBM22 RPA1 RPA2 RPL5 RPS16 RPS27A RPS9 RUVBL2 SEC13 SF3A1 SF3B2 SF3B3 SF3B4 SLC13A1 SLC17A6 SLC22A12 SLC39A12 SLC6A18 SMC2 SMU1 SNRNP200 SNRPB SOCS1 SRSF1 SRSF3 SSRP1 SSTR4 STAT1 SUPT16H SUPT6H TGM6 TREML4 TRIM60 TRPV5 UBE2I UBL5 USP29 VARS1 VCP VN1R2
